Paper: PMC6991984 (part 1 of 2)
Gene lists read by software from the paper's tables and supplementary files (Rummagene). Names were converted to human gene symbols, whatever the organism studied; row order is not kept.

Column: pone.0227728.s001.xlsx-S1-Unnamed_3
Caption: and SBP we identified four CpG sites with Bonferroni-corrected p-value< 1.24×10−07 (Table A in **S1 File**)  This file has 25 supplementary tables.(XLSX)  Click here for additional data file
Genes (55): ADAMTS17, ADGRB2, AEN, ANKRD11, ATP8A2, CA13, CAVIN1, CCDC85C, CDK6, CFAP251, COL4A2, CROCC, EHBP1L1, EIF1, ELL2, ELOVL2, ENC1, GALR2, GAREM2, GATA4, GPR101, GRK5, HIBADH, HSD17B8, INSM1, KCTD13, KLF14, KLHL35, KSR1, LAG3, MPO, MYO5C, NAB1, NANS, NEK7, NFRKB, NINL, OTUD7A, PDE7B, PHLDB3, PPP1R2, PRKCE, PXDC1, RAI1, RNF149, RNF220, SF3B3, SH2B2, SIM1, SNAP47, ST6GALNAC1, TEKT4, TRIM59, TRIM67, VGF

Column: pone.0227728.s001.xlsx-S1-Unnamed_5
Caption: and SBP we identified four CpG sites with Bonferroni-corrected p-value< 1.24×10−07 (Table A in **S1 File**)  This file has 25 supplementary tables.(XLSX)  Click here for additional data file
Genes (79): ADAMTS17, ADGRB2, AEN, AMPD2, ANKRD11, APBA2, ARHGEF2, ARX, ATP8A2, CA13, CAMK2G, CAVIN1, CCDC85C, CDK6, CHRNA1, COL4A2, CROCC, EHBP1L1, EIF1, ELL2, ENC1, FHL2, GALR2, GAREM2, GATA4, GPR101, HES3, HIBADH, HIF1AN, HSD11B1, HSD17B8, IFT80, IL10RA, INSM1, KCTD13, KLF14, KLF4, KLHL35, KSR1, LAG3, LITAF, LOXL1, MBNL1, MPO, MPRIP, MYO5C, NAB1, NANS, NEDD9, NEK7, NFRKB, NINL, NRXN2, OTUD7A, PHLDB3, PITRM1, PPP1R2, PRKCE, PSMD9, PXDC1, QTMAN, RAI1, RBPJ, RNF149, RNF220, SATB1, SFMBT1, SIM1, SLC10A7, SLC17A3, SLC2A9, SNAP47, SREBF1, ST6GALNAC1, TEKT4, TRIM67, VGF, ZBTB32, ZNF568

Column: pone.0227728.s001.xlsx-S2-Unnamed_3
Caption: and SBP we identified four CpG sites with Bonferroni-corrected p-value< 1.24×10−07 (Table A in **S1 File**)  This file has 25 supplementary tables.(XLSX)  Click here for additional data file
Genes (41): ADAMTS17, ARGLU1, ARIH2, CAP2, CHGB, CSMD1, DUSP9, ENC1, ERICH3, ESYT2, ETV5, EXOC4, FAT1, FGF2, GAREM2, GPR45, GRAMD1B, H2BC5, HSD17B8, IRX1, KDM5B, MAPK4, NAB1, NOTUM, OOEP, PHAF1, POLE, PPP1R14C, PXDC1, RAI1, RASA3, RND3, RNF220, STK32B, TEKT4, TNXB, TRIM40, TSHZ3, TXNIP, USP2, ZBTB3

Column: pone.0227728.s001.xlsx-S2-Unnamed_4
Caption: and SBP we identified four CpG sites with Bonferroni-corrected p-value< 1.24×10−07 (Table A in **S1 File**)  This file has 25 supplementary tables.(XLSX)  Click here for additional data file
Genes (82): ADAM12, ADAMTS16, ADAMTS17, ALDH18A1, ARGLU1, ARIH2, ARX, BCO2, BDH1, BMF, CAP2, CBFA2T3, CD82, CHGB, CNN2, CNPY3, CPEB4, CPSF1, CRIPT, CSMD1, DACH1, DNAAF1, DUSP9, ENC1, ERICH3, ESYT2, ETV5, EXOC4, EXOSC3, FANCD2OS, FAT1, FGF2, GAREM2, GFM2, GPR45, GRAMD1B, H2BC5, HMGA1, HSD17B8, IRX1, JADE1, KDM5B, LRRTM4, MAPK4, MBNL1, METTL5, MSI2, NAB1, NHLH1, NOTUM, OFD1, OOEP, PHAF1, POLE, PPP1R14C, PTPRD, PXDC1, RAI1, RASA3, RFTN2, RIMS2, RND3, RNF220, RPS6KL1, SAMD10, SLC10A7, SLC17A3, SLC39A11, SMAD1, SOX11, SREBF1, STK32B, SUZ12, TBC1D28, TEKT4, TGS1, TNXB, TRIM40, TSHZ3, TXNIP, ZBTB3, ZIC3

Column: pone.0227728.s001.xlsx-S3-Unnamed_3
Caption: and SBP we identified four CpG sites with Bonferroni-corrected p-value< 1.24×10−07 (Table A in **S1 File**)  This file has 25 supplementary tables.(XLSX)  Click here for additional data file
Genes (36): ADARB2, AEN, AHRR, ANPEP, ARHGAP10, ATP8A2, CELSR1, CNOT11, CNTNAP2, F2RL3, GAREM2, GATA4, HERC2, HJURP, HLA-DPB1, HMX2, HSPA13, LMTK3, MYO1G, MYO5C, NDUFS5, PARD3, PPP1R2, PRKCE, PRKCZ, RAB19, RASGEF1C, SERPINB6, SFRP2, SIM1, ST14, TENM2, TMED10, TMEM63B, TRHDE, ZC3H3

Column: pone.0227728.s001.xlsx-S3-Unnamed_4
Caption: and SBP we identified four CpG sites with Bonferroni-corrected p-value< 1.24×10−07 (Table A in **S1 File**)  This file has 25 supplementary tables.(XLSX)  Click here for additional data file
Genes (74): ADARB2, AEN, AHRR, ALPG, ANPEP, ARHGAP10, ARID1B, ARV1, ARX, ASAP1, ATG101, ATP8A2, AXIN2, CD59, CELSR1, CNOT11, CNTNAP2, CRBN, CUTA, DAXX, DIO3, EGLN2, F2RL3, FGF23, GAREM2, GATA4, GFI1, HERC2, HFE, HJURP, HLA-DPA1, HLA-DPB1, HMX2, HSPA13, IER3, IL10RA, LMNA, LMTK3, MAK, MTERF4, MYO1G, MYO5C, MYPN, NDUFS5, OR5AP2, PARD3, PARVG, PAX6, PLXNA2, PMEPA1, PPP1R2, PRKCE, PRKCZ, PWWP2B, RAB19, RASGEF1C, RBMS1, RERE, RNF13, SERPINB6, SFRP2, SIM1, SLC10A7, SLC35C1, SREBF1, ST14, SULF2, TMED10, TMEM63B, TSKU, WIPF1, ZC3H3, ZNF407, ZNF621

Column: pone.0227728.s001.xlsx-S4-Unnamed_4
Caption: and SBP we identified four CpG sites with Bonferroni-corrected p-value< 1.24×10−07 (Table A in **S1 File**)  This file has 25 supplementary tables.(XLSX)  Click here for additional data file
Genes (82): ACTRT2, ADCY4, ALDH8A1, ALPK1, ALX4, APMAP, ARHGAP10, ATG101, BAIAP2, BEGAIN, C2CD2L, CACNA1C, CBL, CCDC92, CD59, CDKAL1, CELSR1, CEP72, CLTRN, COPS7A, CP, CPSF1, CRBN, CUTA, CYTH3, DAXX, DECR2, DIO3, DNAH3, DUSP11, EGFR, EGLN2, EHBP1, ENC1, FAM219A, FGF2, FGF23, GAREM2, GULP1, HJURP, HMX2, HSPA13, IKZF2, ILDR2, KCNQ2, KDM6A, KLC2, KLF6, LEMD2, LMNA, LSM11, LYNX1, MCF2L2, MUC22, MYPN, NAGLU, NAP1L5, NEK7, OR5AP2, PACSIN1, PAX6, PMEPA1, PNLDC1, PTPRK, PWWP2B, RASSF5, RERE, SETD7, SFRP2, SLC10A7, SLC26A5, SREBF1, ST14, SULF2, THAP4, TMED10, TROAP, TSNARE1, VPS13C, VRK2, ZNF407, ZNF638

Column: pone.0227728.s001.xlsx-S5-Unnamed_4
Caption: and SBP we identified four CpG sites with Bonferroni-corrected p-value< 1.24×10−07 (Table A in **S1 File**)  This file has 25 supplementary tables.(XLSX)  Click here for additional data file
Genes (82): ABTB2, ACACA, ADAP1, ADRA2A, AEN, AGO2, ANAPC10, ANKRD11, ARID1B, ARVCF, ASPH, BANP, C10orf105, C1GALT1C1, CAMTA1, CCDC177, CCND3, CCSER1, CDC42EP5, CDK6, CLASP2, CNPY3, CPXM1, CRTAC1, CSNK1E, DHRS11, DIABLO, DUSP4, EFNB3, EXOC1, FBXO41, FHL2, FKBP9, GAB2, GALR2, GAS7, GPR21, HECA, HFE, HS3ST1, HS3ST5, IFT74, IL10RA, IRX1, KCNK15, KLF11, KLF14, KLHL35, LPAR6, LRRC7, LRRK1, LSM11, LTB, MAL2, MYO5C, NSG2, NXPH4, OTP, P2RX3, PBX4, PHOSPHO1, PIK3CD, PLPP1, PPP1R2, PSMB8, PYGO1, RALGAPA1, RASSF5, RIMS2, RNF220, SET, SFMBT1, SIM1, SPINT2, SSBP3, ST6GALNAC1, SYT13, TAFA5, TRIM67, WDR17, ZFP36L1, ZNF671

Column: pone.0227728.s001.xlsx-S6-Unnamed_3
Caption: and SBP we identified four CpG sites with Bonferroni-corrected p-value< 1.24×10−07 (Table A in **S1 File**)  This file has 25 supplementary tables.(XLSX)  Click here for additional data file
Genes (44): ADAP1, ADRA2A, ARGLU1, BATF, CAMTA1, CCSER1, CSMD1, CYSTM1, DDAH2, DNAH14, DPRX, EGFL8, EGFR, FBRS, FKBP9, FOS, GALR2, GPR179, ITIH6, KCNK15, KIF21B, LOX, LRRK1, LSM11, NOL10, NXPH4, OTP, PLAA, PPP1R11, PPP1R2, RAB27A, RIF1, SATB2, SCGN, SIX5, SLC7A11, SULT1C4, SYT13, TENT4A, TOLLIP, TTC27, TUBB, TUBGCP6, USP15

Column: pone.0227728.s001.xlsx-S6-Unnamed_4
Caption: and SBP we identified four CpG sites with Bonferroni-corrected p-value< 1.24×10−07 (Table A in **S1 File**)  This file has 25 supplementary tables.(XLSX)  Click here for additional data file
Genes (80): ACIN1, ADAM10, ADAP1, ADRA2A, AFF1, ANAPC10, ARGLU1, ATP2B2, BATF, BBC3, BCO2, CACNA1H, CAMTA1, CCSER1, CDC42EP5, CDK5R2, CLASP2, CNPY3, CSMD1, CTDP1, CUTA, CYSTM1, DDAH2, DHRS4L2, DLGAP1, DNAH14, DPRX, EFNB3, EGFL8, EGFR, FBRS, FKBP9, FOS, GALR2, GMPR, GPR137, GPR179, IFT52, IFT74, IRX1, ITIH6, KCNK15, LIPE, LOX, LRRK1, LSM11, MAL2, NFKB2, NOL10, NXPH4, OTP, PCDH1, PDZD8, PHOSPHO1, PPP1R11, PPP1R2, PRMT2, RAB27A, RALGAPA1, RIF1, RIMS2, RPL3, RPS6KL1, SCGN, SCNM1, SIX5, SLC7A11, SPINT2, SULT1C4, SYT13, TENT4A, TJAP1, TOLLIP, TTC27, TUBB, TUBGCP6, USP15, USP38, WDR17, ZC3H12C

Column: pone.0227728.s001.xlsx-S7-Unnamed_3
Caption: and SBP we identified four CpG sites with Bonferroni-corrected p-value< 1.24×10−07 (Table A in **S1 File**)  This file has 25 supplementary tables.(XLSX)  Click here for additional data file
Genes (45): ABCA3, ADAMTS17, ANO8, AP3B2, ARFGEF3, BHLHE22, BUB1, C1orf35, CCKBR, CD226, CDH10, EIF1AY, ENC1, EPHA8, GPR45, GRK5, GRM8, IER5L, INSM1, KCTD13, LGI2, MAP3K6, MTSS2, MYO5C, NAT16, NINL, NPC1, NPTX1, OPCML, PARD3, PGLS, PHAF1, PLCD3, PLEKHG4B, PPP1R2, PRAMEF11, PRKCE, RPS26, SERPINB5, SLC16A5, SNX2, STK32B, TMCO6, TTC7B, ZNF34

Column: pone.0227728.s001.xlsx-S7-Unnamed_4
Caption: and SBP we identified four CpG sites with Bonferroni-corrected p-value< 1.24×10−07 (Table A in **S1 File**)  This file has 25 supplementary tables.(XLSX)  Click here for additional data file
Genes (86): ABCA3, ADAMTS17, ANO8, ASCC3, ATG101, ATP1B4, ATXN1, BACC1, BDNF, BUB1, C1orf35, CACNA1C, CADM3, CAPN15, CCKBR, CCNA1, CD226, CD3G, CDH10, CTDP1, CXorf58, DACH1, DNMT3A, EIF1AY, ENC1, EPHA8, EVL, FGF12, FHIT, FHL2, GLRA2, GNG5, GPATCH2L, GPR45, GRIA2, GRM8, HOMER2, IER5L, IL10RA, INSM1, KCTD13, LEMD2, LGI2, MAD1L1, MAP3K6, MEIS2, MRPL36, MRPL55, MTSS2, MYO5C, NAT16, NELL1, NFATC4, NINL, NKAIN3, NPC1, NPTX1, PARD3, PBOV1, PGLS, PHAF1, PLCB1, PLCD3, PLEKHG4B, POU3F2, PPP1R2, PRAMEF11, PRDM16, PRKCE, RASAL2, RGL2, RPH3A, RPS26, SERPINB5, SLC16A5, SLC6A18, SLCO3A1, SNX2, SOX6, STK32B, SYBU, TEX29, TMCO6, TRA, ZFP91, ZNF34

Column: pone.0227728.s001.xlsx-S8-Unnamed_3
Caption: and SBP we identified four CpG sites with Bonferroni-corrected p-value< 1.24×10−07 (Table A in **S1 File**)  This file has 25 supplementary tables.(XLSX)  Click here for additional data file
Genes (40): AMZ1, ARFGEF3, ATR, BHLHE22, C1orf35, CAP2, CDH10, DVL1, EIF1AY, ENC1, EPHA8, F2R, FAM53B, GPR45, GRK5, GRM8, HECW1, IER5L, KCNG1, LOXHD1, MUCL3, NOM1, OPCML, PCDH18, PGLS, PHAF1, PRAMEF11, PRTG, RAI1, RNPEP, SACK1F, SLC16A5, SNX2, TANC2, TEKT4, TELO2, TTC7B, WIPI1, ZNF34, ZNF766

Column: pone.0227728.s001.xlsx-S8-Unnamed_4
Caption: and SBP we identified four CpG sites with Bonferroni-corrected p-value< 1.24×10−07 (Table A in **S1 File**)  This file has 25 supplementary tables.(XLSX)  Click here for additional data file
Genes (78): ADGRL2, AMZ1, ATG101, ATP1B4, ATR, BDNF, C1orf35, CACNA1C, CACNB1, CAP2, CCNE1, CCT6A, CD59, CDH10, CLK4, CPM, CXorf58, CYFIP1, DACH1, DVL1, EIF1AY, ENC1, EPHA8, F2R, FAM53B, FGF12, FHIT, GCKR, GPATCH2L, GPR174, GPR45, GRM8, HOMER2, IER5L, KCNG1, LMX1A, LOXHD1, LRRTM4, MAD1L1, MEIS2, METAP2, MRPL36, MRPL41, MUCL3, MYPN, NOM1, NOTCH4, PAK5, PBOV1, PCDH18, PGLS, PHAF1, PLXNA2, PRAMEF11, PRKCZ, PRTG, RAI1, RGL2, RNPEP, RPH3A, SACK1F, SLC16A5, SLC25A48, SLC6A18, SNX2, SYBU, SYCE1L, TANC2, TEKT4, TELO2, TEX29, TMEM51, TRAPPC9, TSLIG1, TSNARE1, WIPI1, ZNF34, ZNF766

Column: pone.0227728.s001.xlsx-S9-Unnamed_9
Caption: and SBP we identified four CpG sites with Bonferroni-corrected p-value< 1.24×10−07 (Table A in **S1 File**)  This file has 25 supplementary tables.(XLSX)  Click here for additional data file
Genes (85): ABCC3, ACTN1, AHRR, ALPG, ANO1, ANPEP, APLP1, ARHGAP10, ATG101, BIN1, CACNA1C, CCL20, CD59, CDH10, CEBPD, CHGB, CP, CX3CR1, DDX59, DENND3, DPY19L2, EGFLAM, EGLN2, EIF1, ENC1, ENTPD4, F2RL3, FBXO25, FGFR1, FLNC, GFI1, GGT1, GPC6, GPR15, GPRC5C, HOMER2, IER3, INSR, KASH5, LMNA, LPAR3, MAD1L1, MAGEB6, MPV17L, MRPL41, MYO1G, MYPN, NELL1, NEMP2, NFATC4, NPPA, NVL, OR5AP2, OSBPL10, PALLD, PARD3, PCGF3, PDZD8, PRSS23, RALGPS1, RASGEF1C, RBMS1, RDM1, RHOJ, RIPOR1, RNF32, SAMD14, SEMA6B, SENP5, SLC10A7, SLC27A6, SLFN12, STK32C, TENM2, TFPI, THRB, TMEM141, TNFRSF8, TRIO, TRMT1L, TSN, TXNDC16, VASN, XRN1, ZFP36L2

Column: pone.0227728.s001.xlsx-S10-Unnamed_4
Caption: and SBP we identified four CpG sites with Bonferroni-corrected p-value< 1.24×10−07 (Table A in **S1 File**)  This file has 25 supplementary tables.(XLSX)  Click here for additional data file
Genes (86): ACTN1, AHRR, AMZ1, ANO1, ARHGAP10, ARHGAP39, ATG101, BECN1, BEGAIN, BIN1, CACNA1C, CAV1, CCDC88B, CCK, CCL20, CD59, CEBPD, CLDN16, CNNM4, CP, CSK, CUTA, DDIT3, DENND3, DPY19L2, EGFLAM, ENC1, FBXO10, FBXO25, FOXP4, GLI2, GPC6, GRIA3, GULP1, HDAC11, HNRNPH1, HOXC9, HYDIN, KCNJ2, LEMD2, LINGO1, LMNA, MACIR, MAD1L1, MEGF8, MPV17L, MRPL41, MRPS9, MYPN, NCOA5, NEMP2, NIT1, NUDT21, OR5AP2, OSBPL10, PDCD4, PDZD8, PEG10, POMK, RASGEF1C, RDM1, RNF149, SAMD14, SEMA6B, SENP5, SH3BP4, SLC10A7, SLC27A6, SOX1, SPAG16, ST6GALNAC2, TFPI, THRB, TMEM141, TMEM200B, TMEM63A, TRIM39, TRMT1L, TSC22D1, TSN, TSNARE1, VAPA, XRN1, ZMIZ1, ZNF57, ZNF704

Column: pone.0227728.s001.xlsx-S11-Unnamed_3
Caption: and SBP we identified four CpG sites with Bonferroni-corrected p-value< 1.24×10−07 (Table A in **S1 File**)  This file has 25 supplementary tables.(XLSX)  Click here for additional data file
Genes (40): ADPRHL1, ANO8, ATP10A, C12orf76, CABIN1, CAPN1, CCSER1, CD226, CDCP2, COL28A1, CRHBP, CYP46A1, DHX35, DISP3, EPAS1, ERICH3, FUZ, GAS7, GPR45, IMPDH2, ITPRIP, KCTD13, LRRK1, NDST1, PDXK, POGK, RGS7BP, RND3, RTF1, SATB2, SHANK3, SHOC1, SLC2A1, SLC38A12, TBX6, TIMELESS, TMEM52, TRAF3IP3, YJEFN3, ZG16B

Column: pone.0227728.s001.xlsx-S11-Unnamed_4
Caption: and SBP we identified four CpG sites with Bonferroni-corrected p-value< 1.24×10−07 (Table A in **S1 File**)  This file has 25 supplementary tables.(XLSX)  Click here for additional data file
Genes (84): ACTN1, ADPRHL1, ANO8, AP2A1, ARHGAP28, ATP10A, BACE1, C12orf76, CABIN1, CADM3, CAPN1, CBY1, CCSER1, CD226, CDC42, CDCP2, CDK14, CIDEA, CLXN, COL28A1, CRHBP, CSDE1, CYP46A1, CYRIB, DCT, DHX35, DISP3, DUSP4, EBF2, EDN1, EPAS1, ERICH3, ETS1, FBXO21, GAS7, GPR135, GPR137, GPR45, GRM5, HOMER2, IFNL3, IMPDH2, ITPRIP, KCTD13, LEMD3, LRRK1, MCF2L, MEIS2, MIP, MKI67, MRPL36, MXI1, NDST1, NDUFA13, NOTCH4, PCDHGC4, PDXK, POGK, PRDM11, PRELID2, RESF1, RGL2, RGS7BP, RND3, RPS6KL1, RTF1, SFMBT2, SHANK3, SHOC1, SLC13A3, SLC35C1, SLC38A12, SLCO5A1, SMPDL3A, SYBU, TADA2B, TANK, TMEM52, TMEM92, TRA, TRAF3IP3, WDR17, YPEL3, ZG16B

Column: pone.0227728.s001.xlsx-S12-Unnamed_3
Caption: and SBP we identified four CpG sites with Bonferroni-corrected p-value< 1.24×10−07 (Table A in **S1 File**)  This file has 25 supplementary tables.(XLSX)  Click here for additional data file
Genes (43): ADAMTSL3, ADGRA1, ADPRHL1, ANO8, ARGLU1, ATP5ME, C19orf25, C3, CCNG2, COBLL1, CORO1C, CYP2F1, DDIT3, DDIT4L, DIPK1C, DPP7, EGFL8, EPAS1, FUZ, GAS7, GPR45, IER5L, IGSF22, IMPDH2, ITPRIP, KLHL22, LRRK1, NOL10, PBX2, PDXK, POGK, RGS7BP, RND3, ROR2, SATB2, SH3BP4, SLC25A42, TBX6, TMEM52, VSTM2A, ZG16B, ZNF582, ZNF704

Column: pone.0227728.s001.xlsx-S12-Unnamed_4
Caption: and SBP we identified four CpG sites with Bonferroni-corrected p-value< 1.24×10−07 (Table A in **S1 File**)  This file has 25 supplementary tables.(XLSX)  Click here for additional data file
Genes (86): ACTR3B, ADAMTSL3, ADGRA1, ADPRHL1, ANO8, AP2A1, ARGLU1, ATP5ME, BACE1, BEND4, C19orf25, C3, CBY1, CCNG2, CDC42, CNR1, COBLL1, CORO1C, CTDP1, CYP2F1, CYRIB, DDIT3, DDIT4L, DHRS11, DIPK1C, DLG1, DPP7, EDN1, EPAS1, ETS1, FAM135A, FBXO21, GAS7, GPR135, GPR137, GPR45, GRM5, HOMER2, IER5L, IFNL3, IGSF22, IL6R, IMPDH2, ITPRIP, KIAA2012, KLHL22, LEMD3, LIN28B, LRRK1, MDH2, MEIS2, MKI67, MRPL36, N4BP2L1, NOL10, NOTCH4, PBX2, PDXK, POGK, PPT2, PRDM11, PRDM16, PRELID2, RGS7BP, RND3, ROR2, RPS6KL1, RTN3, SH3BP4, SLC13A3, SLC25A42, SLC2A6, SLC35C1, SMPDL3A, SPTBN1, TGIF1, TMEM52, TOM1L2, TRAPPC11, TRIM39, TSNARE1, UNCX, VSTM2A, YPEL3, ZG16B, ZNF704

Column: pone.0227728.s001.xlsx-S13-Unnamed_3
Caption: and SBP we identified four CpG sites with Bonferroni-corrected p-value< 1.24×10−07 (Table A in **S1 File**)  This file has 25 supplementary tables.(XLSX)  Click here for additional data file
Genes (38): ALDH1A1, ASB1, CHST9, CLEC11A, COL4A2, ELOVL2, EMC3, GALR2, GAPT, GAREM2, GJA1, GLTP, GPR4, HIBADH, HLA-DMB, HOXC11, JARID2, JUN, KLF14, KLHL35, MAML3, MYO5C, NEURL1B, PXDC1, RIN2, SPACA1, SRP68, SYT7, TACC1, TAP1, TMEM175, TMEM263, TNS3, TRIM27, UNCX, ZNF518B, ZNF689, ZNF710
